Gene lists read by software from the paper's tables and supplementary files (Rummagene). Names were converted to human gene symbols, whatever the organism studied; row order is not kept.

Genes (8): CCN2, COL1A1, COL3A1, MYBPC3, MYH7, NLRP3, PRKCA, SOD2
Column: 40959_2025_Article_367.nxml-Table_1-Gene

Paper: PMC12372244
